Paper: PMC9072249
Source: Rummagene, which extracts columns of genes from supplementary tables. Genes are given as human symbols even where the study used another organism, and not in the table's order.

Column: main.nxml--Compd
Caption: IC50 of lead compound 4. These data were provided in Table 1, Table 2, **Table 3**  Exploration of piperazine derivatives SARC1C2C3C4C5C6C7C84(±)-EC-5026AR-9281
Genes (6): C5, C4A, C7, C6, C3, C2
